Gene lists read by software from the paper's tables and supplementary files (Rummagene). Names were converted to human gene symbols, whatever the organism studied; row order is not kept.

Genes (305): A4GALT, ABO, ACTA2, ADA2, ADAM23, AIF1, AKR1C1, ALDH3A1, ALLC, ALOX5, ANG, ANXA2, APOC1, APOE, ARFIP1, ARHGEF25, ARL3, ARL8A, ATOH8, ATP8B4, B3GAT3, B3GNT8, BCAN, BCKDHA, BPI, BPNT2, C11orf68, C1R, C4B, CA6, CACNA2D3, CADM1, CADM4, CARS1, CASP6, CBR1, CBR3, CCDC126, CCN4, CD109, CD177, CD247, CD274, CD300A, CD33, CD48, CD59, CDC34, CHDH, CHI3L1, CHIT1, CHL1, CLEC11A, CLEC12A, CLN5, CLPSL1, CNTN2, CNTN4, CNTN5, COL11A2, COLEC11, COLGALT1, CPA4, CPNE1, CPXM1, CRABP2, CREB3L4, CRELD1, CRIPTO, CRISPLD2, CRTAM, CSGALNACT2, CST7, CTSF, CTSH, CTSS, CXCL16, CXCL5, CZIB, DCDC2C, DCLRE1C, DKK3, DLK2, DLL1, DNAJB11, DPP7, DPT, DXO, EMILIN3, EML3, ENPP4, EPHB2, EPHB6, ERAP1, ERAP2, ERICH4, ERICH5, EVL, EXOSC5, FAH, FAM151A, FAM177A1, FAM3B, FAS, FCER2, FCGR2A, FCGR3B, FCN1, FCN2, FCRL3, FGFRL1, FHDC1, FKBP7, FSTL1, FSTL4, GDPD3, GFRA2, GGCX, GLTPD2, GNLY, GNMT, GP1BA, GPNMB, GPX7, GRN, GSTM1, GSTM2, GSTM3, GSTM4, GSTM5, GSTO1, GSTO2, GSTP1, H6PD, HACD3, HBZ, HCRTR2, HLA-DRB1, HNRNPAB, HNRNPM, HP, HPGDS, HPR, HPS4, HPS5, HS6ST1, HSD17B13, HSP90B1, HSPA6, HTATIP2, ICAM4, ICAM5, ICOSLG, IDUA, IFNAR1, IFNGR1, IGDCC4, IGF2R, IGFLR1, IGLL1, IGSF8, IL16, IL17RA, IL17RB, IL17RC, IL18R1, IL1R2, IL33R, IL36R, ISG15, ISLR2, ITIH5, KLK10, KLK12, KLK14, KLK5, KLK7, KLK8, LAMC2, LAYN, LBP, LILRA6, LILRB3, LIPN, LRRC2, LYZ, MAN1B1, MANBA, MAPK13, MAPK3, MFAP2, MICB, MPO, MRC2, MTHFS, MXD3, MXRA7, MYBPH, NAAA, NAGK, NAGPA, NCR3, NDST1, NFU1, NID2, NME1, NME1-NME2, NME2, NQO2, NTNG1, OAF, OBP2B, OLFM1, PCBD1, PCOLCE2, PDCD1LG2, PDCD5, PDGFRB, PEX6, PF4V1, PGLYRP1, PIANP, PLA2G12A, PLA2G2A, PLAUR, PLTP, PMEL, PNP, POFUT3, POGLUT3, POMGNT2, PPP1R14A, PPT1, PRCP, PRDX1, PRMT3, PROZ, PSG5, PTGR1, PTPN7, QDPR, QSOX2, RARRES1, RIDA, RIF1, RIGI, RNASE3, RNASE6, RPL41, RTN4R, S100A12, SELL, SELP, SEMA3C, SEMA4D, SEMA5A, SERPINE2, SERPINF1, SH3YL1, SIGLEC12, SIGLEC14, SIGLEC5, SIGLEC7, SIGLEC9, SIRPA, SIRPB1, SLAMF7, SLAMF8, SLC26A1, SMOC1, SMPDL3A, SPATA20, SPINT3, SPOCK3, TACC3, TAPBPL, TCN1, TCN2, TFIP11, TMEM190, TMEM91, TNFAIP6, TNFSF12, TNFSF14, TOP6BL, TPSB2, TPSD1, TPST2, TRMT44, TXNL4B, U2AF1L4, UROS, VAMP1, VAMP5, VEGFA, VIT, VMA12, VMO1, VSIG10L, VSIR, WDR81, XCL1, XCL2, ZG16B, ZMYND15
Column: mmc2.xlsx-Table_S5_-_CLPP-gene_name; mmc2.xlsx-Table_S5_-_CLPP-gene_id

Genes (676): A4GALT, ABL2, ABO, ACLY, ACP1, ACP5, ACSBG1, ACTMAP, ACTN4, ADAM23, AGAP4, AGFG1, AGRN, AKR1C1, AKR1C2, ALDH18A1, ALDH3A1, ALKAL2, ALLC, ALOX15, ANKRD27, ANXA2, ANXA9, APMAP, APOD, ARFIP1, ARFRP1, ARHGAP15, ARHGEF11, ARL3, ARRB2, ART3, ASCC1, ASH1L, ASIP, ASL, ATN1, ATOH8, ATP13A2, ATP6V0D1, ATP8B4, AZGP1, B3GALNT2, B3GAT3, B3GLCT, B3GNT8, BAG6, BCAN, BEAN1, BMP8B, BOC, BORCS5, BPI, BRD2, BRICD5, BUD23, C11orf91, C12orf57, C17orf67, C19orf33, C1orf21, C8G, CA3, CA6, CACNA1G, CACNA2D3, CADM1, CAP1, CAPN12, CAPN2, CARS1, CASP3, CASP6, CATSPERG, CBLN1, CBR1, CBR3, CCDC126, CCDC33, CCL22, CCN3, CD177, CD200R1, CD209, CD247, CD274, CD300A, CD33, CD48, CD55, CD59, CDC20, CDC42EP1, CDCA3, CEBPZOS, CEMIP2, CGB5, CHCHD6, CHDH, CHI3L2, CHIT1, CHMP3, CHRDL2, CHST15, CIMAP3, CLEC11A, CLIC3, CLMP, CLN5, CLPS, CLPSL1, CNNM4, CNP, CNPY3, CNTN2, CNTN4, CNTNAP2, COCH, COL18A1, COLEC10, COLEC12, COLGALT1, COMTD1, CPA4, CPLANE2, CPN2, CPNE1, CPNE3, CPXM1, CPZ, CRABP2, CRCP, CREB3L4, CREG1, CRELD1, CRHBP, CRIPTO, CRISPLD2, CROCC, CRTAM, CSKMT, CST6, CST7, CTNNBIP1, CTNS, CTRB1, CTSB, CTSF, CTSH, CTSS, CXCL1, CXCL10, CXCL16, CXCL5, CXCL8, CXCL9, CYP11A1, CZIB, DAXX, DCLRE1B, DDT, DDTL, DDX39B, DGKI, DGKQ, DKK3, DLD, DLK1, DLK2, DLL1, DMAC2, DMXL2, DNAAF2, DNAJA4, DNAJB11, DNAJB12, DOC2A, DPP7, DPT, DSG2, DUSP23, DXO, EBNA1BP2, EGF, EGFR, EIF2AK3, EML3, ENDOU, ENO2, ENPP4, ENPP5, ENTPD5, EPHB2, EPHB6, ERAP1, ERAP2, ERICH4, ERO1B, ESAM, ESM1, EVL, EXOSC5, FABP4, FAM151A, FAM168A, FAM171B, FAM177A1, FAM20B, FAM227B, FAM3B, FAM3D, FANCD2, FBXL3, FBXL5, FCER2, FCGR2A, FCGR3B, FCN1, FCN2, FCRL3, FCRL6, FHDC1, FIRRM, FKBP7, FLRT2, FLRT3, FSTL1, GAK, GALT, GDPD3, GFRA2, GGH, GGT1, GHR, GJC3, GLCE, GLTPD2, GNLY, GNMT, GNPTG, GNRH2, GOLM1, GP1BA, GP5, GPNMB, GPR78, GPRC5C, GRIN1, GRN, GSTA1, GSTA2, GSTM1, GSTM2, GSTM3, GSTM4, GSTO1, GSTO2, GSTP1, GXYLT1, GYS1, GZMB, GZMK, GZMM, HAVCR1, HBZ, HCRTR2, HDHD2, HES4, HILPDA, HINT1, HLA-C, HLA-DMA, HLA-DMB, HNRNPAB, HPGDS, HPS4, HPS5, HS6ST1, HSD17B8, HSPA6, HTATIP2, ICAM5, ICOSLG, IDO1, IDUA, IFNGR1, IGFBP7, IGFLR1, IGLL1, IGSF8, IL11RA, IL12RB1, IL12RB2, IL16, IL17RA, IL17RC, IL18R1, IL18RAP, IL1R2, IL1RAP, IL1RN, IL23A, IL24, IL33R, IL36A, IL36R, IL38, IL5, IMPDH1, INTS5, IP6K3, IPPK, ISG15, ISLR2, ITIH1, ITIH5, ITPRIP, JAML, KCNJ9, KCNQ4, KISS1R, KLHL11, KLHL42, KLHL7, KLK12, KLK7, KLK8, KLRC1, KLRC2, KLRC3, KLRC4-KLRK1, KLRK1, KYAT3, LAMC2, LAYN, LBHD1, LCN12, LCNL1, LCP1, LGALS2, LGALS9, LIFR, LILRA1, LILRA4, LILRA5, LILRB2, LILRB5, LIME1, LIN37, LIPN, LMAN2L, LNPEP, LPO, LPXN, LRP8, LRR1, LRRC15, LRRC2, LRRC23, LRRC71, LRRC75B, LRRN1, LTA, LY75, LYZ, LZIC, MAN1A2, MAN1B1, MANBA, MANEA, MANSC4, MAPK13, MAPK3, MCEE, MCM6, MCM7, MCTP1, MED8, MFAP2, MFGE8, MFSD1, MGAT2, MGAT4B, MIA, MICA, MICB, MINPP1, MISP3, MKS1, MMP3, MOSPD3, MPL, MPO, MPZL2, MPZL3, MRC2, MRPL51, MRPS26, MTHFS, MTRF1L, MXD3, MXRA7, NAAA, NAGK, NAP1L4, NAPG, NCALD, NCAM1, NCR3, NDNF, NDST1, NDST2, NDUFAF7, NDUFV1, NEK4, NEO1, NFU1, NFYA, NID2, NMB, NME1, NME1-NME2, NMI, NMNAT1, NOB1, NOL8, NPIPB11, NQO2, NT5C3B, NTNG1, NUDT12, NUDT8, NUDT9, NUP42, NUP54, OAF, OAS1, OAS3, OBP2B, OGN, OLFM1, OLFML3, OMD, OXCT2, PAFAH1B2, PAN2, PAXBP1, PBX2, PCBD1, PCOLCE2, PCSK1, PCSK7, PDCD1LG2, PDCD5, PDHB, PDLIM4, PELP1, PENK, PERM1, PEX12, PEX6, PF4V1, PGLYRP1, PGM1, PHF24, PIANP, PIGR, PLA2G12A, PLA2G2A, PLA2R1, PLAU, PLAUR, PLEKHA3, PLEKHN1, PLTP, PLXNA1, PMEL, POFUT3, POGLUT1, POLDIP2, POMGNT2, POSTN, PPIE, PPIP5K2, PPP1R14A, PPP4R4, PPT1, PRCP, PRDX1, PRIMPOL, PRKCA, PRKCB, PRKD3, PRMT3, PRRC2A, PRRT3, PRSS21, PRSS22, PSAPL1, PSD4, PSG4, PSG5, PTGDS, PTGR1, PTN, PTPN7, PTPRU, PUS3, PYGL, QDPR, QPCT, QPCTL, RAB4B, RAMAC, RBM43, RBMXL1, RBP4, RBP7, RELT, RGMB, RIDA, RIF1, RIGI, RMDN1, RNASE1, RNASE2, RNASE3, RNASE6, RNF103-CHMP3, RNF141, RNF224, ROM1, ROR2, RPIA, RPL28, RPL36AL, RPL41, RPN1, RPP25L, RRM2B, RSPO3, RSPO4, RUVBL2, S100A3, SAMD8, SARM1, SCG3, SEC11A, SECISBP2, SELL, SELP, SEMA3C, SEMA3G, SEMA6C, SEMG1, SERBP1, SERPINA5, SERPINE1, SERPINE2, SERPINF1, SERPING1, SH3YL1, SHISAL2A, SIDT2, SIGLEC12, SIGLEC14, SIGLEC5, SIGLEC7, SIGLEC9, SIGMAR1, SIRPA, SIRPB1, SLAMF8, SLBP, SLC15A3, SLC19A1, SLC26A1, SLC2A4RG, SLC39A5, SLC47A2, SLFN12L, SLFN13, SMOC1, SMPDL3A, SMYD4, SNRNP25, SNRPA, SOFU1, SPAG7, SPARCL1, SPATA20, SPINK2, SPINT3, SPOCK2, SPON1, SPSB2, SRXN1, STAG3, STAT2, STAT3, STX7, STX8, STYK1, SWAP70, SYN2, TACC3, TAGLN, TAPBPL, TBX6, TCN2, TCTN3, TDG, TEX101, TFIP11, TFR2, TIE1, TIGD4, TIMD4, TIMP4, TMEM119, TMEM132C, TMEM175, TMEM190, TMEM52B, TNFAIP6, TNFRSF1B, TNFSF12, TNFSF14, TNFSF8, TOB1, TOP6BL, TOR3A, TPI1, TPSB2, TPSD1, TPST2, TRAPPC5, TRIP12, TRMT44, TXNRD1, U2AF1L4, UBAP1, UBE2D3, ULBP3, UNC5C, UQCC3, UQCC6, UROS, VAMP1, VAMP5, VAV2, VDAC2, VMA12, VMO1, VPS13A, VPS37D, VSIG10L, VSIG2, VSIR, VWC2, WDR46, WDR81, WFIKKN2, XCL2, XXYLT1, YEATS4, YIF1B, ZBED11, ZBTB22, ZG16B, ZGLP1, ZGPAT, ZKSCAN1, ZMYND15, ZP1, ZSWIM2
Column: mmc2.xlsx-Table_S6_-_coloc_abf-gene_name

Genes (676): A4GALT, ABL2, ABO, ACLY, ACP1, ACP5, ACSBG1, ACTMAP, ACTN4, ADAM23, AGAP4, AGFG1, AGRN, AKR1C1, AKR1C2, ALDH18A1, ALDH3A1, ALKAL2, ALLC, ALOX15, ANKRD27, ANXA2, ANXA9, APMAP, APOD, ARFIP1, ARFRP1, ARHGAP15, ARHGEF11, ARL3, ARRB2, ART3, ASCC1, ASH1L, ASIP, ASL, ATN1, ATOH8, ATP13A2, ATP6V0D1, ATP8B4, AZGP1, B3GALNT2, B3GAT3, B3GLCT, B3GNT8, BAG6, BCAN, BEAN1, BMP8B, BOC, BORCS5, BPI, BRD2, BRICD5, BUD23, C11orf91, C12orf57, C17orf67, C19orf33, C1orf21, C8G, CA3, CA6, CACNA1G, CACNA2D3, CADM1, CAP1, CAPN12, CAPN2, CARS1, CASP3, CASP6, CATSPERG, CBLN1, CBR1, CBR3, CCDC126, CCDC33, CCL22, CCN3, CD177, CD200R1, CD209, CD247, CD274, CD300A, CD33, CD48, CD55, CD59, CDC20, CDC42EP1, CDCA3, CEBPZOS, CEMIP2, CGB5, CHCHD6, CHDH, CHI3L2, CHIT1, CHMP3, CHRDL2, CHST15, CIMAP3, CLEC11A, CLIC3, CLMP, CLN5, CLPS, CLPSL1, CNNM4, CNP, CNPY3, CNTN2, CNTN4, CNTNAP2, COCH, COL18A1, COLEC10, COLEC12, COLGALT1, COMTD1, CPA4, CPLANE2, CPN2, CPNE1, CPNE3, CPXM1, CPZ, CRABP2, CRCP, CREB3L4, CREG1, CRELD1, CRHBP, CRIPTO, CRISPLD2, CROCC, CRTAM, CSKMT, CST6, CST7, CTNNBIP1, CTNS, CTRB1, CTSB, CTSF, CTSH, CTSS, CXCL1, CXCL10, CXCL16, CXCL5, CXCL8, CXCL9, CYP11A1, CZIB, DAXX, DCLRE1B, DDT, DDTL, DDX39B, DGKI, DGKQ, DKK3, DLD, DLK1, DLK2, DLL1, DMAC2, DMXL2, DNAAF2, DNAJA4, DNAJB11, DNAJB12, DOC2A, DPP7, DPT, DSG2, DUSP13B, DUSP23, DXO, EBNA1BP2, EGF, EGFR, EIF2AK3, EML3, ENDOU, ENO2, ENPP4, ENPP5, ENTPD5, EPHB2, EPHB6, ERAP1, ERAP2, ERICH4, ERO1B, ESAM, ESM1, EVL, EXOSC5, FABP4, FAM151A, FAM168A, FAM171B, FAM177A1, FAM20B, FAM227B, FAM3B, FAM3D, FANCD2, FBXL3, FBXL5, FCER2, FCGR2A, FCGR3B, FCN1, FCN2, FCRL3, FCRL6, FHDC1, FIRRM, FKBP7, FLRT2, FLRT3, FSTL1, GAK, GALT, GDPD3, GFRA2, GGH, GGT1, GHR, GJC3, GLCE, GLTPD2, GNLY, GNMT, GNPTG, GNRH2, GOLM1, GP1BA, GP5, GPNMB, GPR78, GPRC5C, GRIN1, GRN, GSTA1, GSTA2, GSTM1, GSTM2, GSTM3, GSTM4, GSTO1, GSTO2, GSTP1, GXYLT1, GYS1, GZMB, GZMK, GZMM, HAVCR1, HBZ, HCRTR2, HDHD2, HES4, HILPDA, HINT1, HLA-C, HLA-DMA, HLA-DMB, HNRNPAB, HPGDS, HPS4, HPS5, HS6ST1, HSD17B8, HSPA6, HTATIP2, ICAM5, ICOSLG, IDO1, IDUA, IFNGR1, IGFBP7, IGFLR1, IGLL1, IGSF8, IL11RA, IL12RB1, IL12RB2, IL16, IL17RA, IL17RC, IL18R1, IL18RAP, IL1R2, IL1RAP, IL1RN, IL23A, IL24, IL33R, IL36A, IL36R, IL38, IL5, IMPDH1, INTS5, IP6K3, IPPK, ISG15, ISLR2, ITIH1, ITIH5, ITPRIP, JAML, KCNJ9, KCNQ4, KISS1R, KLHL11, KLHL42, KLHL7, KLK12, KLK7, KLK8, KLRC1, KLRC2, KLRC3, KLRK1, KYAT3, LAMC2, LAYN, LBHD1, LCN12, LCNL1, LCP1, LGALS2, LGALS9, LIFR, LILRA1, LILRA4, LILRA5, LILRB2, LILRB5, LIME1, LIN37, LIPN, LMAN2L, LNPEP, LPO, LPXN, LRP8, LRR1, LRRC15, LRRC2, LRRC23, LRRC71, LRRC75B, LRRN1, LTA, LY75, LYZ, LZIC, MAN1A2, MAN1B1, MANBA, MANEA, MANSC4, MAPK13, MAPK3, MCEE, MCM6, MCM7, MCTP1, MED8, MFAP2, MFGE8, MFSD1, MGAT2, MGAT4B, MIA, MICA, MICB, MINPP1, MISP3, MKS1, MMP3, MOSPD3, MPL, MPO, MPZL2, MPZL3, MRC2, MRPL51, MRPS26, MTHFS, MTRF1L, MXD3, MXRA7, NAAA, NAGK, NAP1L4, NAPG, NCALD, NCAM1, NCR3, NDNF, NDST1, NDST2, NDUFAF7, NDUFV1, NEK4, NEO1, NFU1, NFYA, NID2, NMB, NME1, NME1-NME2, NMI, NMNAT1, NOB1, NOL8, NPIPB11, NQO2, NT5C3B, NTNG1, NUDT12, NUDT8, NUDT9, NUP42, NUP54, OAF, OAS1, OAS3, OBP2B, OGN, OLFM1, OLFML3, OMD, OXCT2, PAFAH1B2, PAN2, PAXBP1, PBX2, PCBD1, PCOLCE2, PCSK1, PCSK7, PDCD1LG2, PDCD5, PDHB, PDLIM4, PELP1, PENK, PERM1, PEX12, PEX6, PF4V1, PGLYRP1, PGM1, PHF24, PIANP, PIGR, PLA2G12A, PLA2G2A, PLA2R1, PLAU, PLAUR, PLEKHA3, PLEKHN1, PLTP, PLXNA1, PMEL, POFUT3, POGLUT1, POLDIP2, POMGNT2, POSTN, PPIE, PPIP5K2, PPP1R14A, PPP4R4, PPT1, PRCP, PRDX1, PRIMPOL, PRKCA, PRKCB, PRKD3, PRMT3, PRRC2A, PRRT3, PRSS21, PRSS22, PSAPL1, PSD4, PSG4, PSG5, PTGDS, PTGR1, PTN, PTPN7, PTPRU, PUS3, PYGL, QDPR, QPCT, QPCTL, RAB4B, RAMAC, RBM43, RBMXL1, RBP4, RBP7, RELT, RGMB, RIDA, RIF1, RIGI, RMDN1, RNASE1, RNASE2, RNASE3, RNASE6, RNF103-CHMP3, RNF141, RNF224, ROM1, ROR2, RPIA, RPL28, RPL36AL, RPL41, RPN1, RPP25L, RRM2B, RSPO3, RSPO4, RUVBL2, S100A3, SAMD8, SARM1, SCG3, SEC11A, SECISBP2, SELL, SELP, SEMA3C, SEMA3G, SEMA6C, SEMG1, SERBP1, SERPINA5, SERPINE1, SERPINE2, SERPINF1, SERPING1, SH3YL1, SHISAL2A, SIDT2, SIGLEC12, SIGLEC14, SIGLEC5, SIGLEC7, SIGLEC9, SIGMAR1, SIRPA, SIRPB1, SLAMF8, SLBP, SLC15A3, SLC19A1, SLC26A1, SLC2A4RG, SLC39A5, SLC47A2, SLFN12L, SLFN13, SMOC1, SMPDL3A, SMYD4, SNRNP25, SNRPA, SOFU1, SPAG7, SPARCL1, SPATA20, SPINK2, SPINT3, SPOCK2, SPON1, SPSB2, SRXN1, STAG3, STAT2, STAT3, STX7, STX8, STYK1, SWAP70, SYN2, TACC3, TAGLN, TAPBPL, TBX6, TCN2, TCTN3, TDG, TEX101, TFIP11, TFR2, TIE1, TIGD4, TIMD4, TIMP4, TMEM119, TMEM132C, TMEM175, TMEM190, TMEM52B, TNFAIP6, TNFRSF1B, TNFSF12, TNFSF14, TNFSF8, TOB1, TOP6BL, TOR3A, TPI1, TPSB2, TPSD1, TPST2, TRAPPC5, TRIP12, TRMT44, TXNRD1, U2AF1L4, UBAP1, UBE2D3, ULBP3, UNC5C, UQCC3, UQCC6, UROS, VAMP1, VAMP5, VAV2, VDAC2, VMA12, VMO1, VPS13A, VPS37D, VSIG10L, VSIG2, VSIR, VWC2, WDR46, WDR81, WFIKKN2, XCL2, XXYLT1, YEATS4, YIF1B, ZBED11, ZBTB22, ZG16B, ZGLP1, ZGPAT, ZKSCAN1, ZMYND15, ZP1, ZSWIM2
Column: mmc2.xlsx-Table_S6_-_coloc_abf-gene_id

Genes (1075): A4GALT, ABL2, ABO, ACLY, ACP1, ACP5, ACSBG1, ACSS1, ACTA2, ACTMAP, ACTN4, ACYP2, ADA2, ADAM23, ADAMTS13, ADAMTS4, ADAT1, ADI1, ADISSP, ADORA1, AGAP4, AGER, AGRN, AGRP, AIF1, AIP, AK8, AKR1B1, AKR1B15, AKR1C1, AKR1C2, AKR1C3, ALCAM, ALDH18A1, ALDH3A1, ALKAL2, ALLC, ALOX15, ALOX5, ALPK3, AMACR, ANG, ANGPTL1, ANKRD22, ANKRD27, ANXA2, ANXA9, APLP2, APMAP, APOA2, APOC1, APOD, APOE, APOM, AREG, ARFIP1, ARFRP1, ARHGDIB, ARHGDIG, ARHGEF17, ARHGEF19, ARHGEF25, ARID3C, ARL3, ARL8A, ARRB2, ARSB, ART3, ASAH2B, ASCC1, ASIP, ASL, ATAD1, ATF6B, ATN1, ATOH8, ATP13A2, ATP1B2, ATP6V0B, ATP6V0D1, ATP8B2, ATP8B4, AXIN1, B3GALNT2, B3GAT3, B3GLCT, B3GNT8, B4GALT1, B4GALT3, BAG6, BAIAP2L1, BANF1, BCAN, BCAR1, BCKDHA, BDH2, BEAN1, BMP8B, BOC, BORCS5, BPI, BPNT2, BRICD5, BST1, BTNL2, BUD23, C11orf68, C11orf91, C12orf57, C12orf60, C19orf33, C1QA, C1QB, C1QTNF3, C1R, C1RL, C4A, C4B, C8G, C9orf152, CA3, CA6, CACFD1, CACNA2D3, CADM1, CADM4, CAP1, CAPN12, CARS1, CASP3, CASP6, CAST, CATSPER1, CATSPERG, CBLN1, CBR1, CBR3, CCDC126, CCDC134, CCDC24, CCDC25, CCDC32, CCDC33, CCDC50, CCDC61, CCHCR1, CCL17, CCL25, CCN3, CCN4, CCRL2, CD109, CD177, CD209, CD244, CD247, CD274, CD300A, CD300C, CD300LD, CD302, CD33, CD38, CD40, CD48, CD55, CD59, CD68, CDC20, CDC34, CDC42EP1, CDCA3, CDX1, CEBPZOS, CEMIP2, CENPP, CEP83, CFHR1, CFHR3, CGB3, CGB5, CHCHD6, CHDH, CHI3L1, CHI3L2, CHIT1, CHL1, CHMP3, CHRNB1, CHST15, CHST9, CIAO3, CLEC11A, CLEC12A, CLEC12B, CLEC1B, CLEC2A, CLIC3, CLIC5, CLMP, CLN5, CLPSL1, CLUL1, CNNM4, CNP, CNPY2, CNPY3, CNTN2, CNTN4, CNTN5, CNTNAP2, COCH, COL11A2, COL15A1, COL18A1, COL6A1, COLEC10, COLEC11, COLEC12, COLGALT1, COMTD1, COPB1, COQ9, CPA2, CPA4, CPA5, CPLANE2, CPN2, CPNE1, CPNE3, CPT2, CPXM1, CPZ, CRABP2, CREB3L4, CREG1, CRELD1, CRHBP, CRIPTO, CRISP3, CRISPLD2, CROCC, CROT, CRTAM, CSGALNACT2, CSKMT, CST6, CST7, CTNNBIP1, CTRB1, CTRB2, CTSB, CTSF, CTSH, CTSS, CXCL1, CXCL10, CXCL16, CXCL5, CXCL8, CXCL9, CYB561D2, CYB5D1, CYP11A1, CYP21A2, CZIB, DAXX, DCBLD2, DCDC2C, DCLRE1C, DDT, DDTL, DEFB1, DENND11, DENND2D, DHODH, DHX35, DKK3, DLD, DLK1, DLK2, DLL1, DMAC2, DMXL2, DNAAF2, DNAH1, DNAJA4, DNAJB11, DNAJB12, DNAJC30, DNER, DOC2A, DOK4, DOK7, DOP1B, DPP7, DPT, DSC2, DSCC1, DSG1, DSG2, DUSP18, DUSP23, DXO, EBNA1BP2, EGF, EIF1AD, EIF2AK3, EMILIN3, EML3, ENDOU, ENO2, ENO3, ENPP4, ENPP5, ENPP7, ENTPD5, EPHA1, EPHB2, EPHB6, EPPIN-WFDC6, ERAP1, ERAP2, ERICH4, ERICH5, ERO1B, ERP27, ESD, ESM1, ETHE1, EVL, EXOSC5, EXPH5, F10, F2R, F7, FAAH, FABP4, FAH, FAM151A, FAM168A, FAM171B, FAM177A1, FAM20A, FAM20B, FAM221A, FAM234A, FAM3B, FAM3D, FANCD2, FAS, FBXL5, FBXO38, FCER1G, FCER2, FCGR2A, FCGR2B, FCGR3B, FCN1, FCN2, FCRL3, FCRL5, FCRL6, FGF7, FGFRL1, FHDC1, FHIT, FIRRM, FJX1, FKBP7, FLRT2, FLRT3, FLYWCH2, FNTB, FSTL1, FSTL4, FUT2, GAK, GALT, GAPDH, GATD3, GBGT1, GCNT1, GDF5, GDPD3, GFM1, GFRA2, GFRAL, GGA1, GGCX, GGH, GLCE, GLRX2, GLTPD2, GNLY, GNMT, GNPTG, GNRH2, GOLM1, GP1BA, GP5, GPC5, GPNMB, GPR108, GPRC5C, GPX7, GRAMD1A, GRIN1, GRN, GSTA1, GSTA2, GSTM1, GSTM2, GSTM3, GSTM4, GSTM5, GSTO1, GSTO2, GSTP1, GSTT2B, GTF3C5, GTPBP8, GXYLT1, GYS1, GZMB, H1-0, H6PD, HACD3, HAPLN2, HAVCR1, HBQ1, HBZ, HCRTR2, HDHD2, HES4, HEXD, HINT1, HLA-B, HLA-DMA, HLA-DMB, HLA-DOB, HLA-DPA1, HLA-DPB1, HLA-DQA1, HLA-DQA2, HLA-DRA, HLA-DRB1, HLTF, HMOX2, HNRNPAB, HNRNPM, HP, HPGDS, HPR, HPS4, HPS5, HS6ST1, HSD17B11, HSD17B13, HSD17B8, HSP90B1, HSPA6, HTATIP2, HTR2A, ICAM1, ICAM4, ICAM5, ICOSLG, IDO1, IDO2, IDUA, IFFO1, IFI27L1, IFI27L2, IFNAR1, IFNGR1, IGDCC4, IGF2R, IGFBP3, IGFBP7, IGFLR1, IGLL1, IGSF8, IL10RB, IL11, IL11RA, IL12RB1, IL12RB2, IL16, IL17RA, IL17RB, IL17RC, IL18R1, IL18RAP, IL1R2, IL1RAP, IL1RN, IL23A, IL24, IL33R, IL36A, IL36R, IL36RN, IL38, IMPDH1, INO80E, INTS5, IPPK, ISG15, ISLR2, ITGAV, ITIH1, ITIH5, JAML, KANK2, KCNJ11, KCNN3, KCNN4, KIF1C, KIR3DL2, KLHL11, KLHL42, KLHL7, KLK10, KLK11, KLK12, KLK14, KLK2, KLK5, KLK7, KLK8, KLRC1, KLRC2, KLRC3, KLRC4-KLRK1, KLRK1, KRT85, KYAT3, KYNU, LAIR1, LAMC2, LAYN, LBHD1, LBP, LCN12, LCNL1, LCP1, LEMD2, LEPR, LEPROT, LGALS2, LGALS9, LIFR, LILRA1, LILRA4, LILRA5, LILRA6, LILRB2, LILRB3, LILRB4, LILRB5, LIME1, LIN52, LIPN, LMAN2L, LNPEP, LONP2, LPO, LRP8, LRPAP1, LRR1, LRRC15, LRRC2, LRRC23, LRRC3, LRRC71, LRRN1, LTA, LXN, LY75, LYZ, LZIC, MAN1A2, MAN1B1, MAN2B2, MANBA, MANEA, MANSC4, MAP3K3, MAPK12, MAPK13, MAPK3, MAT2A, MATN2, MATN4, MAX, MBOAT7, MCEE, MCM6, MCM7, MCTP1, MDC1, MED11, MED8, METTL18, METTL2B, MFAP2, MFGE8, MFSD1, MGAT2, MGAT4B, MIA, MICA, MICB, MINPP1, MKS1, MLF1, MMACHC, MMP3, MMUT, MOSPD3, MPL, MPO, MPZL2, MPZL3, MRC2, MROH7, MRPL24, MRPL51, MRPS10, MRPS26, MTHFS, MTRF1L, MXD3, MXRA7, MYBPH, NAAA, NAGK, NAGPA, NAP1L4, NAPG, NARF, NAXE, NCALD, NCAM1, NCAM2, NCAPD2, NCKAP1, NCR3, NDNF, NDST1, NDUFV1, NEIL2, NEK4, NELFCD, NELFE, NEO1, NFASC, NFU1, NFYA, NHERF2, NID2, NISCH, NMB, NME1, NME1-NME2, NME2, NMI, NMNAT1, NMRAL1, NOA1, NOB1, NOL8, NOP56, NOTCH2, NPRL3, NQO2, NRGN, NT5DC3, NTNG1, NUDT12, NUDT2, NUDT9, NUP42, NUP54, OAF, OAS1, OAS3, OBP2B, OGFOD3, OGN, OLFM1, OLFML3, OMD, OR6K3, OXCT2, PAFAH1B2, PAN2, PBX2, PCBD1, PCDH9, PCID2, PCOLCE2, PCSK7, PDCD1LG2, PDCD5, PDGFRB, PDHB, PDIA2, PEAR1, PENK, PEX12, PEX6, PF4V1, PGAP6, PGLYRP1, PGM1, PGPEP1, PHF24, PHLDB3, PIANP, PIGR, PLA2G12A, PLA2G2A, PLA2G5, PLA2R1, PLAU, PLAUR, PLD2, PLTP, PLXNA1, PLXNC1, PMEL, PMFBP1, PNP, POFUT3, POGLUT1, POGLUT3, POMGNT2, POSTN, PPEF2, PPFIA4, PPIE, PPIP5K2, PPM1M, PPM1N, PPP1R14A, PPP2R3C, PPP4R4, PPT1, PRCP, PRDX1, PRIMPOL, PRKAR1A, PRKCA, PRKCB, PRKD3, PRMT3, PRORP, PROSER3, PROZ, PRRC2A, PRRT3, PRSS2, PRSS21, PRSS22, PRXL2A, PSD4, PSG11, PSG4, PSG5, PSORS1C1, PTGDS, PTGR1, PTGR2, PTN, PTPN7, PTPRU, PWP2, QDPR, QPCT, QPCTL, QSOX1, QSOX2, RAB15, RAB4B, RAI14, RALGPS2, RARRES1, RASGEF1A, RASGRF1, RBM43, RBMXL1, RBP4, RBP7, RELT, RET, RETSAT, RFFL, RFK, RGMB, RHBDF1, RICTOR, RIDA, RIF1, RIGI, RING1, RMDN1, RNASE1, RNASE2, RNASE3, RNASE4, RNASE6, RNF167, RNF215, RNF224, RNF43, ROM1, ROR2, RPA1, RPH3A, RPIA, RPL28, RPL36AL, RPL41, RPN1, RPP25L, RPS2, RPS9, RRAS2, RRM2B, RSPO3, RSPO4, RSPRY1, RTN4R, RUVBL2, S100A12, S100A3, S1PR5, SAA2, SAA4, SAMD12, SAPCD2, SARM1, SAT2, SCAND1, SCARA5, SCG3, SCYL3, SEC11A, SEC14L4, SECISBP2, SECTM1, SELL, SELP, SEMA3C, SEMA3E, SEMA3G, SEMA4D, SEMA5A, SEMA6C, SEMG1, SERPINA12, SERPINA3, SERPINA5, SERPINB6, SERPINE1, SERPINE2, SERPINF1, SERPINF2, SERPING1, SETD4, SFRP1, SFTA2, SH3YL1, SHBG, SHISAL2A, SIDT2, SIGLEC12, SIGLEC14, SIGLEC5, SIGLEC7, SIGLEC9, SIGMAR1, SIRPA, SIRPB1, SKIC2, SLAMF7, SLAMF8, SLC15A3, SLC19A1, SLC26A1, SLC2A11, SLC2A4RG, SLC35D1, SLC35E4, SLC39A5, SLC41A1, SLC45A2, SLFN12L, SLFN13, SLPI, SMAP1, SMARCAD1, SMOC1, SMPDL3A, SMYD4, SNRPA, SPAG7, SPARCL1, SPATA20, SPATA31F3, SPINK14, SPINK2, SPINT3, SPOCK2, SPOCK3, SPON1, SPP1, SPSB2, SRP54, SRPRA, ST14, ST3GAL6, STAG3, STAMBPL1, STARD5, STAT2, STAT3, STIMATE-MUSTN1, STK31, STK4, STX7, STX8, STYK1, SURF1, SURF6, SWAP70, SYN2, TACC3, TAGLN, TAP1, TAP2, TAPBP, TAPBPL, TASOR2, TCN1, TCN2, TCTN3, TDG, TDRKH, TEX101, TEX19, TFIP11, TFR2, TGFBR1, THBS3, THY1, TIE1, TIGD4, TIMD4, TIMMDC1, TIMP4, TMEM121B, TMEM132C, TMEM175, TMEM190, TMEM204, TMEM231, TMEM39A, TMEM52B, TMEM63B, TMEM91, TNC, TNFAIP6, TNFRSF11B, TNFRSF1B, TNFRSF21, TNFSF12, TNFSF13, TNFSF14, TNFSF8, TNNT1, TOMM34, TOMM40L, TOP6BL, TOR1AIP1, TOR3A, TPI1, TPSB2, TPSD1, TPSG1, TPST2, TRAPPC10, TRAPPC5, TREM1, TREML2, TRIM37, TRIM56, TRIP12, TRMT44, TSPAN10, TTC24, TTC3, TTPA, TUBB2A, TUT4, TXNDC5, TXNL4B, TXNRD1, U2AF1L4, UAP1L1, UBAP1, UBE2D3, UBE2U, ULBP3, UNC5C, UNC5D, UQCC3, UQCC6, UROS, USP10, USP2, UTS2R, VAMP1, VAMP5, VDAC2, VEGFA, VIT, VMA12, VMO1, VPS13A, VPS37D, VSIG10L, VSIG2, VSIR, VWC2, WASHC4, WBP1L, WDPCP, WDR46, WDR73, WDR81, WFDC5, WFIKKN2, WHRN, WWP1, XCL1, XCL2, YEATS4, YIF1B, ZBED11, ZBTB22, ZCRB1, ZDHHC1, ZDHHC7, ZFAND4, ZG16B, ZGLP1, ZGPAT, ZKSCAN1, ZMPSTE24, ZMYND15, ZNF114, ZNF175, ZNF384, ZNF483, ZNF484, ZNF526, ZNF592, ZNF598, ZNF627, ZNF677, ZNF718, ZNF761
Column: mmc2.xlsx-Table_S7_-_coloc_susie-gene_name

Genes (1075): A4GALT, ABL2, ABO, ACLY, ACP1, ACP5, ACSBG1, ACSS1, ACTA2, ACTMAP, ACTN4, ACYP2, ADA2, ADAM23, ADAMTS13, ADAMTS4, ADAT1, ADI1, ADISSP, ADORA1, AGAP4, AGER, AGRN, AGRP, AIF1, AIP, AK8, AKR1B1, AKR1B15, AKR1C1, AKR1C2, AKR1C3, ALCAM, ALDH18A1, ALDH3A1, ALKAL2, ALLC, ALOX15, ALOX5, ALPK3, AMACR, ANG, ANGPTL1, ANKRD22, ANKRD27, ANXA2, ANXA9, APLP2, APMAP, APOA2, APOC1, APOD, APOE, APOM, AREG, ARFIP1, ARFRP1, ARHGDIB, ARHGDIG, ARHGEF17, ARHGEF19, ARHGEF25, ARID3C, ARL3, ARL8A, ARRB2, ARSB, ART3, ASAH2B, ASCC1, ASIP, ASL, ATAD1, ATF6B, ATN1, ATOH8, ATP13A2, ATP1B2, ATP6V0B, ATP6V0D1, ATP8B2, ATP8B4, AXIN1, B3GALNT2, B3GAT3, B3GLCT, B3GNT8, B4GALT1, B4GALT3, BAG6, BAIAP2L1, BANF1, BCAN, BCAR1, BCKDHA, BDH2, BEAN1, BMP8B, BOC, BORCS5, BPI, BPNT2, BRICD5, BST1, BTNL2, BUD23, C11orf68, C11orf91, C12orf57, C12orf60, C19orf33, C1QA, C1QB, C1QTNF3, C1R, C1RL, C4A, C4B, C8G, C9orf152, CA3, CA6, CACFD1, CACNA2D3, CADM1, CADM4, CAP1, CAPN12, CARS1, CASP3, CASP6, CAST, CATSPER1, CATSPERG, CBLN1, CBR1, CBR3, CCDC126, CCDC134, CCDC24, CCDC25, CCDC32, CCDC33, CCDC50, CCDC61, CCHCR1, CCL17, CCL25, CCN3, CCN4, CCRL2, CD109, CD177, CD209, CD244, CD247, CD274, CD300A, CD300C, CD300LD, CD302, CD33, CD38, CD40, CD48, CD55, CD59, CD68, CDC20, CDC34, CDC42EP1, CDCA3, CDX1, CEBPZOS, CEMIP2, CENPP, CEP83, CFHR1, CFHR3, CGB3, CGB5, CHCHD6, CHDH, CHI3L1, CHI3L2, CHIT1, CHL1, CHMP3, CHRNB1, CHST15, CHST9, CIAO3, CLEC11A, CLEC12A, CLEC12B, CLEC1B, CLEC2A, CLIC3, CLIC5, CLMP, CLN5, CLPSL1, CLUL1, CNNM4, CNP, CNPY2, CNPY3, CNTN2, CNTN4, CNTN5, CNTNAP2, COCH, COL11A2, COL15A1, COL18A1, COL6A1, COLEC10, COLEC11, COLEC12, COLGALT1, COMTD1, COPB1, COQ9, CPA2, CPA4, CPA5, CPLANE2, CPN2, CPNE1, CPNE3, CPT2, CPXM1, CPZ, CRABP2, CREB3L4, CREG1, CRELD1, CRHBP, CRIPTO, CRISP3, CRISPLD2, CROCC, CROT, CRTAM, CSGALNACT2, CSKMT, CST6, CST7, CTNNBIP1, CTRB1, CTRB2, CTSB, CTSF, CTSH, CTSS, CXCL1, CXCL10, CXCL16, CXCL5, CXCL8, CXCL9, CYB561D2, CYB5D1, CYP11A1, CYP21A2, CZIB, DAXX, DCBLD2, DCDC2C, DCLRE1C, DDT, DDTL, DEFB1, DENND11, DENND2D, DHODH, DHX35, DKK3, DLD, DLK1, DLK2, DLL1, DMAC2, DMXL2, DNAAF2, DNAH1, DNAJA4, DNAJB11, DNAJB12, DNAJC30, DNER, DOC2A, DOK4, DOK7, DOP1B, DPP7, DPT, DSC2, DSCC1, DSG1, DSG2, DUSP13B, DUSP18, DUSP23, DXO, EBNA1BP2, EGF, EIF1AD, EIF2AK3, EMILIN3, EML3, ENDOU, ENO2, ENO3, ENPP4, ENPP5, ENPP7, ENTPD5, EPHA1, EPHB2, EPHB6, EPPIN-WFDC6, ERAP1, ERAP2, ERICH4, ERICH5, ERO1B, ERP27, ESD, ESM1, ETHE1, EVL, EXOSC5, EXPH5, F10, F2R, F7, FAAH, FABP4, FAH, FAM151A, FAM168A, FAM171B, FAM177A1, FAM20A, FAM20B, FAM221A, FAM234A, FAM3B, FAM3D, FANCD2, FAS, FBXL5, FBXO38, FCER1G, FCER2, FCGR2A, FCGR2B, FCGR3B, FCN1, FCN2, FCRL3, FCRL5, FCRL6, FGF7, FGFRL1, FHDC1, FHIT, FIRRM, FJX1, FKBP7, FLRT2, FLRT3, FLYWCH2, FNTB, FSTL1, FSTL4, FUT2, GAK, GALT, GAPDH, GATD3, GBGT1, GCNT1, GDF5, GDPD3, GFM1, GFRA2, GFRAL, GGA1, GGCX, GGH, GLCE, GLRX2, GLTPD2, GNLY, GNMT, GNPTG, GNRH2, GOLM1, GP1BA, GP5, GPC5, GPNMB, GPR108, GPRC5C, GPX7, GRAMD1A, GRIN1, GRN, GSTA1, GSTA2, GSTM1, GSTM2, GSTM3, GSTM4, GSTM5, GSTO1, GSTO2, GSTP1, GSTT2B, GTF3C5, GTPBP8, GXYLT1, GYS1, GZMB, H1-0, H6PD, HACD3, HAPLN2, HAVCR1, HBQ1, HBZ, HCRTR2, HDHD2, HES4, HEXD, HINT1, HLA-B, HLA-DMA, HLA-DMB, HLA-DOB, HLA-DPA1, HLA-DPB1, HLA-DQA1, HLA-DQA2, HLA-DRA, HLA-DRB1, HLTF, HMOX2, HNRNPAB, HNRNPM, HP, HPGDS, HPR, HPS4, HPS5, HS6ST1, HSD17B11, HSD17B13, HSD17B8, HSP90B1, HSPA6, HTATIP2, HTR2A, ICAM1, ICAM4, ICAM5, ICOSLG, IDO1, IDO2, IDUA, IFFO1, IFI27L1, IFI27L2, IFNAR1, IFNGR1, IGDCC4, IGF2R, IGFBP3, IGFBP7, IGFLR1, IGLL1, IGSF8, IL10RB, IL11, IL11RA, IL12RB1, IL12RB2, IL16, IL17RA, IL17RB, IL17RC, IL18R1, IL18RAP, IL1R2, IL1RAP, IL1RN, IL23A, IL24, IL33R, IL36A, IL36R, IL36RN, IL38, IMPDH1, INO80E, INTS5, IPPK, ISG15, ISLR2, ITGAV, ITIH1, ITIH5, JAML, KANK2, KCNJ11, KCNN3, KCNN4, KIF1C, KIR3DL2, KLHL11, KLHL42, KLHL7, KLK10, KLK11, KLK12, KLK14, KLK2, KLK5, KLK7, KLK8, KLRC1, KLRC2, KLRC3, KLRK1, KRT85, KYAT3, KYNU, LAIR1, LAMC2, LAYN, LBHD1, LBP, LCN12, LCNL1, LCP1, LEMD2, LEPR, LEPROT, LGALS2, LGALS9, LIFR, LILRA1, LILRA4, LILRA5, LILRA6, LILRB2, LILRB3, LILRB4, LILRB5, LIME1, LIN52, LIPN, LMAN2L, LNPEP, LONP2, LPO, LRP8, LRPAP1, LRR1, LRRC15, LRRC2, LRRC23, LRRC3, LRRC71, LRRN1, LTA, LXN, LY75, LYZ, LZIC, MAN1A2, MAN1B1, MAN2B2, MANBA, MANEA, MANSC4, MAP3K3, MAPK12, MAPK13, MAPK3, MAT2A, MATN2, MATN4, MAX, MBOAT7, MCEE, MCM6, MCM7, MCTP1, MDC1, MED11, MED8, METTL18, METTL2B, MFAP2, MFGE8, MFSD1, MGAT2, MGAT4B, MIA, MICA, MICB, MINPP1, MKS1, MLF1, MMACHC, MMP3, MMUT, MOSPD3, MPL, MPO, MPZL2, MPZL3, MRC2, MROH7, MRPL24, MRPL51, MRPS10, MRPS26, MTHFS, MTRF1L, MXD3, MXRA7, MYBPH, NAAA, NAGK, NAGPA, NAP1L4, NAPG, NARF, NAXE, NCALD, NCAM1, NCAM2, NCAPD2, NCKAP1, NCR3, NDNF, NDST1, NDUFV1, NEIL2, NEK4, NELFCD, NELFE, NEO1, NFASC, NFU1, NFYA, NHERF2, NID2, NISCH, NMB, NME1, NME1-NME2, NME2, NMI, NMNAT1, NMRAL1, NOA1, NOB1, NOL8, NOP56, NOTCH2, NPRL3, NQO2, NRGN, NT5DC3, NTNG1, NUDT12, NUDT2, NUDT9, NUP42, NUP54, OAF, OAS1, OAS3, OBP2B, OGFOD3, OGN, OLFM1, OLFML3, OMD, OR6K3, OXCT2, PAFAH1B2, PAN2, PBX2, PCBD1, PCDH9, PCID2, PCOLCE2, PCSK7, PDCD1LG2, PDCD5, PDGFRB, PDHB, PDIA2, PEAR1, PENK, PEX12, PEX6, PF4V1, PGAP6, PGLYRP1, PGM1, PGPEP1, PHF24, PHLDB3, PIANP, PIGR, PLA2G12A, PLA2G2A, PLA2G5, PLA2R1, PLAU, PLAUR, PLD2, PLTP, PLXNA1, PLXNC1, PMEL, PMFBP1, PNP, POFUT3, POGLUT1, POGLUT3, POMGNT2, POSTN, PPEF2, PPFIA4, PPIE, PPIP5K2, PPM1M, PPM1N, PPP1R14A, PPP2R3C, PPP4R4, PPT1, PRCP, PRDX1, PRIMPOL, PRKAR1A, PRKCA, PRKCB, PRKD3, PRMT3, PRORP, PROSER3, PROZ, PRRC2A, PRRT3, PRSS2, PRSS21, PRSS22, PRXL2A, PSD4, PSG11, PSG4, PSG5, PSORS1C1, PTGDS, PTGR1, PTGR2, PTN, PTPN7, PTPRU, PWP2, QDPR, QPCT, QPCTL, QSOX1, QSOX2, RAB15, RAB4B, RAI14, RALGPS2, RARRES1, RASGEF1A, RASGRF1, RBM43, RBMXL1, RBP4, RBP7, RELT, RET, RETSAT, RFFL, RFK, RGMB, RHBDF1, RICTOR, RIDA, RIF1, RIGI, RING1, RMDN1, RNASE1, RNASE2, RNASE3, RNASE4, RNASE6, RNF167, RNF215, RNF224, RNF43, ROM1, ROR2, RPA1, RPH3A, RPIA, RPL28, RPL36AL, RPL41, RPN1, RPP25L, RPS2, RPS9, RRAS2, RRM2B, RSPO3, RSPO4, RSPRY1, RTN4R, RUVBL2, S100A12, S100A3, S1PR5, SAA2, SAA4, SAMD12, SAPCD2, SARM1, SAT2, SCAND1, SCARA5, SCG3, SCYL3, SEC11A, SEC14L4, SECISBP2, SECTM1, SELL, SELP, SEMA3C, SEMA3E, SEMA3G, SEMA4D, SEMA5A, SEMA6C, SEMG1, SERPINA12, SERPINA3, SERPINA5, SERPINB6, SERPINE1, SERPINE2, SERPINF1, SERPINF2, SERPING1, SETD4, SFRP1, SFTA2, SH3YL1, SHBG, SHISAL2A, SIDT2, SIGLEC12, SIGLEC14, SIGLEC5, SIGLEC7, SIGLEC9, SIGMAR1, SIRPA, SIRPB1, SKIC2, SLAMF7, SLAMF8, SLC15A3, SLC19A1, SLC26A1, SLC2A11, SLC2A4RG, SLC35D1, SLC35E4, SLC39A5, SLC41A1, SLC45A2, SLFN12L, SLFN13, SLPI, SMAP1, SMARCAD1, SMOC1, SMPDL3A, SMYD4, SNRPA, SPAG7, SPARCL1, SPATA20, SPATA31F3, SPINK14, SPINK2, SPINT3, SPOCK2, SPOCK3, SPON1, SPP1, SPSB2, SRP54, SRPRA, ST14, ST3GAL6, STAG3, STAMBPL1, STARD5, STAT2, STAT3, STIMATE-MUSTN1, STK31, STK4, STX7, STX8, STYK1, SURF1, SURF6, SWAP70, SYN2, TACC3, TAGLN, TAP1, TAP2, TAPBP, TAPBPL, TASOR2, TCN1, TCN2, TCTN3, TDG, TDRKH, TEX101, TEX19, TFIP11, TFR2, TGFBR1, THBS3, THY1, TIE1, TIGD4, TIMD4, TIMMDC1, TIMP4, TMEM121B, TMEM132C, TMEM175, TMEM190, TMEM204, TMEM231, TMEM39A, TMEM52B, TMEM63B, TMEM91, TNC, TNFAIP6, TNFRSF11B, TNFRSF1B, TNFRSF21, TNFSF12, TNFSF13, TNFSF14, TNFSF8, TNNT1, TOMM34, TOMM40L, TOP6BL, TOR1AIP1, TOR3A, TPI1, TPSB2, TPSD1, TPSG1, TPST2, TRAPPC10, TRAPPC5, TREM1, TREML2, TRIM37, TRIM56, TRIP12, TRMT44, TSPAN10, TTC24, TTC3, TTPA, TUBB2A, TUT4, TXNDC5, TXNL4B, TXNRD1, U2AF1L4, UAP1L1, UBAP1, UBE2D3, UBE2U, ULBP3, UNC5C, UNC5D, UQCC3, UQCC6, UROS, USP10, USP2, UTS2R, VAMP1, VAMP5, VDAC2, VEGFA, VIT, VMA12, VMO1, VPS13A, VPS37D, VSIG10L, VSIG2, VSIR, VWC2, WASHC4, WBP1L, WDPCP, WDR46, WDR73, WDR81, WFDC5, WFIKKN2, WHRN, WWP1, XCL1, XCL2, YEATS4, YIF1B, ZBED11, ZBTB22, ZCRB1, ZDHHC1, ZDHHC7, ZFAND4, ZG16B, ZGLP1, ZGPAT, ZKSCAN1, ZMPSTE24, ZMYND15, ZNF114, ZNF175, ZNF384, ZNF483, ZNF484, ZNF526, ZNF592, ZNF598, ZNF627, ZNF677, ZNF718, ZNF761
Column: mmc2.xlsx-Table_S7_-_coloc_susie-gene_id

Paper: PMC11416642
